Paper: PMC3514216
Gene lists read by software from the paper's tables and supplementary files (Rummagene). Names were converted to human gene symbols, whatever the organism studied; row order is not kept.

Column: 1478-811X-10-27.nxml--SH2_Domain
Caption: a generalized statement of physiological specificity in the form of a regular expression (Table **3**)  Specificities obtained using Physiological LigandsABL1ABL2BLKBRKCRKCRKLDAPP1FERFGRFYNGADSGRAPGRB2GRB7HCKITKLCKLYNMISTNCK1PI3K1_NPI3K1_CPLCG1_CPTPN11_NRASA1_NRASA1_CSH2BSH2D1BSH2D2ASH3BP2SHBSHDSHESHFSHC1SLNKSRCSYK_CTENC1VAV1YESZAP70_N
Genes (32): ABL1, ABL2, BLK, CLNK, CRK, CRKL, DAPP1, FER, FGR, FYN, GRAP, GRAP2, GRB2, GRB7, HCK, ITK, LCK, LYN, NCK1, PTK6, SH2D1B, SH2D2A, SH2D6, SH3BP2, SHB, SHC1, SHD, SHE, SHF, SRC, TNS2, VAV1

Column: 1478-811X-10-27-S3.xls-Sheet1-SH2_Domain_GST-Tagged
Caption: A complete list of source DNA and SH2 clones is shown in Additional file **3**  Additional file 3Complete list of SH2 domains tested onto the SPOT arrays  Click here for file
Genes (50): ABL1, ABL2, BCAR3, BMX, BTK, CHN1, CISH, CLNK, CSK, FER, FGR, FRK, FYN, GRAP, GRAP2, GRB10, GRB14, GRB7, HSH2D, INPP5D, ITK, JAK1, JAK2, JAK3, LYN, MATK, NCK1, PTK6, SH2B3, SH2D1A, SH2D1B, SH2D2A, SH2D3C, SH2D4A, SH2D5, SH2D6, SH3BP2, SHB, SHC1, SHE, SHF, SLA2, STAP1, STAP2, STAT3, TNS2, TXK, TYK2, VAV1, VAV3

Column: 1478-811X-10-27-S3.xls-Sheet2-SHP-2_N_C
Caption: A complete list of source DNA and SH2 clones is shown in Additional file **3**  Additional file 3Complete list of SH2 domains tested onto the SPOT arrays  Click here for file
Genes (11): ABL1, ABL2, CISH, HSH2D, SH2D2A, SH2D4A, SH2D5, SHB, SHE, SHF, SLA2

Column: 1478-811X-10-27-S3.xls-Sheet2-BRDG1
Caption: A complete list of source DNA and SH2 clones is shown in Additional file **3**  Additional file 3Complete list of SH2 domains tested onto the SPOT arrays  Click here for file
Genes (11): JAK1, JAK2, JAK3, NCK1, SH2D1A, SH2D1B, SH3BP2, STAP2, TYK2, VAV1, VAV3

Column: 1478-811X-10-27-S3.xls-Sheet2-GRB14
Caption: A complete list of source DNA and SH2 clones is shown in Additional file **3**  Additional file 3Complete list of SH2 domains tested onto the SPOT arrays  Click here for file
Genes (17): BCAR3, BMX, BTK, CLNK, CSK, FER, FES, GRB10, GRB7, INPP5D, ITK, MATK, SH2B3, SH2D3C, SH2D6, TNS2, TXK

Column: 1478-811X-10-27-S3.xls-Sheet3-Supplemental_Table_S2
Caption: A complete list of source DNA and SH2 clones is shown in Additional file **3**  Additional file 3Complete list of SH2 domains tested onto the SPOT arrays  Click here for file
Genes (37): ABL1, ABL2, BCAR3, BLK, BMX, CLNK, CRK, CRKL, DAPP1, FER, FGR, FYN, GRAP, GRAP2, GRB2, GRB7, HCK, INPPL1, ITK, LCK, LYN, MATK, NCK1, PTK6, RIN1, SH2D1B, SH2D2A, SH2D6, SH3BP2, SHB, SHC1, SHE, SHF, SRC, STAP1, TNS2, VAV1
